Paper: PMC8438424
Source: Rummagene, which extracts columns of genes from supplementary tables. Genes are given as human symbols even where the study used another organism, and not in the table's order.

Column: Table_4.XLSX-Sheet1-upregulation
Caption: Click here for additional data file
Genes (657): CRIM1 RGS5 BAHCC1 HADH TSC22D4 MME MVB12B SPARCL1 CD79B INPP1 F2RL1 GAPDH MB PARVA BHLHE41 SFRP5 GAB1 PHACTR2 ISLR CPXM2 PARP9 GPRC5B DAB2IP LEFTY1 ST8SIA6 ITGB4 RGS4 ANXA1 CRISPLD1 ABCC4 CADM4 COL4A5 VDR ALAS1 GSTA3 SP2 FHOD3 PRKAA2 NFIC ST14 TNFRSF19 GLUL ADCY2 BLNK SYNPO INPP5E SP110 XDH ANO1 GATM FUT9 HERC6 TAX1BP3 HELZ2 CIC F2R MFHAS1 FOXQ1 HDAC5 UBA7 NXN AHNAK TMED1 TLE4 TSPAN9 APLP2 SORL1 SLC39A4 PARP8 MID1IP1 AJUBA MAPRE3 TRNP1 BNIP3 PCGF2 MGP PHLDB1 SUN2 ADGRG6 ACAA2 WNK2 SH3KBP1 USP2 JADE2 PFN2 CLXN ZDHHC14 VILL ENPEP PGF PALMD MR1 RAB19 SCARA3 GDF5 PARP4 TCIM ITPRIPL2 TNFRSF11B ICAM1 ARHGEF3 ELOVL7 MSLN SPN SP100 TACSTD2 CBX7 LRCH1 PELI1 SLC35G2 FMOD STAT2 PLAAT3 RNF24 ACAT2 SACK1B OLFML2A ENPP5 KRT7 ZC3H12C BCR P4HA2 SLC8B1 BMP4 KLHL24 DSC2 SLC60A1 SMAGP NID2 LTBP4 TAGLN2 OASL ARHGEF17 CELSR1 LMOD2 PRKD1 ATP2A3 NAMPT GABRP ATN1 KLF7 KLC3 TAPBP DYRK1B TAC1 TFCP2L1 TMC4 ARL15 PKP2 RAB17 ARHGDIB OSR1 MAPK12 INHBB GNAI2 PRR12 TMEM176A CAPG PLSCR2 ST6GALNAC1 EPHB4 APOBEC1 STRA6 RUNX1 CNP PKM VEGFB CLU TRIM13 BSPRY EFNA1 SYDE1 MPZL1 KCNN4 FLT3LG CLDN8 CORO2A CCR2 FMO2 TEF KLHDC8A PER2 CCNI ACOT2 CD276 ITGA3 SLC25A4 ARHGAP44 DCAF15 FDFT1 ENPP2 CRYAB CD74 SAMD9L SH3TC2 GP2 BARX2 SNN BLK OPTN SPATA6 PPP1R1B CCL20 COBL MFAP3L FAAP20 NOTCH3 ALDH1A3 NKX2-6 LTF SLC6A9 EIF2AK2 OSBPL5 ATP1A1 ASPN ATP1B1 GSTM1 CDS2 STC1 EIF3F PARP10 SCARF2 KCNJ15 NUAK2 ZNFX1 MGRN1 C1QTNF12 MYO6 ADH1A PFKL PCTP TOB2 SLC6A6 PKP4 CASP4 PSME1 RAP1GAP LAMA5 LGR4 BMX MATN2 GREB1L PI15 PGLYRP1 TNFSF12 TNNT1 PLEKHS1 MGAT4B CMBL SQLE RASAL1 ADGRF5 THBS2 SLC37A3 LRP5 MAN2B2 B4GALNT2 IFIT1 PLSCR1 PSMB8 SPIB EPB41L1 CRYBG3 PMEPA1 TRIM21 IL34 ECE1 B3GALT5 PROM1 LMO4 EFNA4 CWH43 TFEB INTS6L ATP1B3 PIGZ PITHD1 SIX4 TRPM6 MYLK ASRGL1 DBP JAG2 PCDHGA3 RNASE4 VSIG10 TSPAN4 TMEM268 ITGB8 DSG2 SFTPD PLEKHH2 TIMP3 ACTN1 RNF213 CLMN HK1 NAGPA CAV2 DAPL1 PLXNB2 PARP14 HLF PDK4 LNX1 GLIS3 ATP6V1B1 ATP2B4 NBL1 INMT ZMIZ1 KIFC3 ANG MYL12B PHF20 GAS6 PITPNC1 KANK2 SMCO4 TNFSF10 SPRY2 NKG7 PLXNB1 LAMB3 DMKN SLC1A1 SV2B SEMA4B HOOK2 PER3 WDR6 KCNAB3 HDAC11 NR1D1 RHOV CCL17 SAP30 EPCAM BICDL2 CCSER2 SAMD14 LMOD1 FBXO10 PRSS33 MAML2 LDHB GTF2IRD1 SLCO4C1 PALM SAT1 OAZ2 LGALS9 NPY1R TNS2 EGFR CD14 FIBIN HSPB2 IFI44 PDE9A MIA MAPK3 CDC42EP1 KRT14 TPM1 RTP4 IDUA PHLDA3 PTGS1 CBX6 ACSF2 TIMP2 RNF130 GSTA4 ACVRL1 ELL3 SLC29A1 MAL CASP12 GDPD5 ANO6 C1QTNF1 AGRN SHISA5 NRBP2 SFXN3 LIMA1 UCP2 CHDH DUSP4 POR DDAH2 LRP2 ZC3H6 SP4 IFIH1 TANC1 SERTAD4 PADI2 KCNJ2 ACSL1 RIGI CHST9 TRIP6 TXNIP LAMB2 ARHGEF19 SNAI2 FAM107A CLDN1 RARG TMEM63A ROBO1 NCK2 MECOM APP GALNT15 ABI3BP ENO1 CD79A CPE ITPR2 TSPAN3 BACE2 THBS1 CD163L1 GSTT1 EZR PLA2G2D CAMK2N1 TUBB2B WNT5B FAM13A ALDOA WDSUB1 IFITM2 BCAM CISD3 DKK3 SP140 ACVR1B CUEDC2 PLS3 PTMS LURAP1 OSR2 SERINC2 TNFRSF13C IFITM1 SLC44A4 TLR3 CLIC6 LAMC1 LZTS2 LDB1 SLC41A2 ATP13A5 LONRF1 FGFRL1 FLOT2 SOX4 TNK1 ID3 TOR1AIP1 SEMA3D GIGYF1 TCEA3 MRTFB ST6GALNAC2 AKT3 SOX10 MGAT4A ANPEP OAS3 MUC20 CITED4 MMP15 FHL2 PACSIN2 HMGN3 NEBL SMURF1 RAB12 IFITM3 SLC5A1 WNT4 WWC2 SLPI ABHD14B OGFR PRRG4 SULT1E1 MYADM FZD6 TCAF2 S100A11 WFDC2 RSAD1 FKBP1B IGFBP5 MUC1 WDFY3 ABCC3 SPACA6 EMB PARP3 GAA ALOX12 REC8 XAF1 TRIM14 ANXA4 CPNE8 RIPPLY1 NT5E MEIS2 PPP4R3B SLC25A24 IFIT3 ACYP2 SERPINE2 NPTN CLDN7 DCLK1 PIR ODAM PLA2G4A RGS2 FAT1 TIFA EPHX1 ALDOC HAP1 LBH COL9A3 SOWAHB PLSCR3 SPNS2 ESYT3 TENT5B FMNL2 MDK TRIM56 SULF2 DSC3 RERE SEMA3F IRGM KIT IRF7 SMOC2 CP CERT1 CIRBP CSF1 GPX2 SBSN SPOCK2 ARID5B PIK3R3 ISYNA1 CLDN4 LRATD1 PLEKHB1 SERPINB9 DNAAF3 RBM3 TNF EMP2 KLF11 CYGB PIK3IP1 PPL RAMP1 MBP L1CAM MXRA7 BOC ATP5IF1 FARP1 CDH1 DTX3 NCSTN MAP3K1 FCGBP ABHD4 KANK4 CXCL17 HES1 CYP7B1 HSPA2 ARL4C ANXA2 SLC12A2 TMEM176B ZC2HC1C CSNK1E SHISA7 TSPAN15 CIART SFRP1 ARHGEF10 NFKBIE SERINC3 TGFB3 CLDN5 TSPAN1 THRA BHLHE22 ACBD4 NDRG2 TRIP10 OSBPL3 HMG20B SHANK2 NUDT16 PDLIM4 PDE1B DTX3L CLDN2 MYO1D INF2 MYH14 ADAMDEC1 SLC5A11 MYCL SORD XPA ARPC4 NR1D2 RENBP GTF2I MGLL PRDX4 TSPAN8 ANXA3 F5 PACS1 CPT1A MGAT3 SOCS2 STING1 RBFOX2 CYB5R3 WLS BCL9 CASP1 ID4 ZNF496 FZD7 ARRDC4 SESTD1 ACSM1 NOD1 UBD CLDN3 SLCO2B1

Column: Table_4.XLSX-Sheet1-downregulation
Caption: Click here for additional data file
Genes (74): XRRA1 GPT2 CXCR4 GALE WFDC12 FAM3D B4GALT6 GNMT NCAPH SLC16A1 CXCL5 GNAT2 H1-4 DQX1 SRP14 TM6SF2 PMVK CACNA1B PDHX CBS IVD BMAL1 SDF2L1 HSPH1 ISG20 DUSP5 NOCT CCL28 RAB39B ATP6V0D2 H4C11 SGK3 ADTRP TGM5 SUOX CHST13 SLC27A2 CTH NR4A2 GPNMB SPIRE1 H4C14 TENT5A PPP1R10 NFIL3 TFB1M COL5A3 FGFBP1 RRM2 OXCT1 PINX1 ALDH1L2 ITIH2 HAPLN4 ALDH3B2 SLC16A6 AZIN1 DNAJB9 ADORA2B SLC7A5 GCAT MRAP ALDH1L1 IRS2 SCD CDC45 LIPG TTR FABP5 FKBP11 FGG BCAT2 TACR3 CENPM
